Paper: PMC6543675
Gene lists read by software from the paper's tables and supplementary files (Rummagene). Names were converted to human gene symbols, whatever the organism studied; row order is not kept.

Column: 12920_2019_530_MOESM10_ESM.xlsx-Additional_Table_2_-_Basal-Spec-Gene_names
Caption: or decreased secretion in one of the BLBC cell lines. (Fig. 2a; Additional file **10**)  Table S2. Basal-Specific Secreted ProteinsR2. (XLSX 52 kb)
Genes (136): RRBP1, TXNRD1, EPCAM, TXNL1, COTL1, PPT1, COL6A2, IGFBP4, RARRES1, H3C1, PSMB6, STC2, PRSS22, UCHL1, H1-2, KLK10, PSMA1, MARCKS, ALDH16A1, CSDE1, CD9, HSP90B1, THBS1, GLO1, CORO1C, ANXA3, PCMT1, COL6A1, PLEC, ICOSLG, PSMB8, ANXA5, KLK5, AP2B1, KISS1, SCPEP1, CDH2, GAS6, CALR, PDIA6, EZR, MAPK1, PSMD7, RPL38, PDLIM5, H4C1, PGLS, ADM, TPP1, CDH1, PSMD1, IGFBP2, IMPDH2, PTPRF, P4HB, LAMA4, GDA, SERPINH1, VEGFA, CELSR2, PSME2, CAT, MMP2, MYH9, MSLN, MSN, ACAT2, CLTC, CAPRIN1, PSMC3, KPNB1, TKT, CD44, LTBP2, LSR, KRT2, GSN, MFAP2, G3BP1, NPEPPS, WDR1, PDIA3, ASAH1, ERP29, PDIA4, GSPT1, IGF2, PTK7, STIP1, SET, MAT2A, YWHAB, MATN2, GAL, EEF1D, HSPA5, TUFM, SLC39A10, MMP12, CST6, EHD4, FBLN1, MAGEA4, FKBP10, NID1, LMNA, H1-5, TUBB6, FKBP4, CPA4, OTUB1, AHSA1, CTSB, COL5A1, CAND1, U2AF2, NIPBL, GBP1, NPM1, UBE2N, PDGFA, ANXA8L1, SUB1, CNPY2, PRKCSH, MACROH2A1, SFN, PCBP1, RDX, DDB1, YWHAZ, ELOC, ANXA11, DSTN, CTNNB1, CCT4

Column: 12920_2019_530_MOESM9_ESM.xlsx-proteinGroups-Gene_names
Caption: subtype assigned to each patient and other additional clinical datawere obtained from “Additional file **9**  Table S1. All proteins LFQR2. (XLSX 644 kb)
Genes (2193): COL18A1, VTI1B, CCT8, ALDH9A1, SERPINF1, IL6, UGGT1, EIF6, TBCE, HSPBP1, RANBP9, PSMD3, MTA2, RPS2, HSP90AA1, RPL30, FDPS, SECTM1, SULT2B1, DSG2, RPL24, DLG3, SERPINB3, UPF1, CTSL, CAVIN1, IGFBP7, PSMD11, ARFGEF1, CCDC66, SERPINH1, BZW1, NID2, STMN2, AHCY, GSR, LSM2, AXL, TXNDC5, DNAJC13, ARPC1B, STMN1, PRPF6, LAP3, PTMS, ESYT1, ADAM15, GAA, WDR1, CDK6, INHBA, LMAN2, DNAJC8, TNC, PTX3, MTREX, SYNCRIP, IST1, RPL22, ENO2, UQCRH, CAPZA2, SHMT1, PSMF1, TERF2IP, PSMB7, PQBP1, MCM7, IVL, ANXA5, OAF, RRAGC, IRAG1, ENY2, CAPS, RPS24, PA2G4, MIF, PRMT5, GNG5, LRPAP1, DNAH5, CXCL1, TFPI, RPA3, TUBA1B, EFHD2, ARIH2, PKIB, RAD23A, SMARCA4, MANBA, GPC6, NRP2, CD81, PSMD8, SUPT6H, UBE2K, SPINT1, HMGN3, GABARAPL2, ESCO1, FN1, PPP1R12A, BKGD, TUBB4B, CNDP2, S100A10, CALU, HSPE1, RYR2, PARP1, MYG1, MAP7, PGP, PIR, TPM2, DLD, NEU1, GET3, METAP2, TPM4, FBN2, CTSC, LRPPRC, SAFB, CIAO1, ANKRD31, VAMP8, ZNF706, NAE1, BPNT1, CRIM1, CFL2, RRM1, HNRNPF, CDH1, PAFAH1B2, UBE2D3, SPAG9, PEPD, PTPRF, SUGT1, ZRANB1, VAMP3, ASF1B, GALNS, LGALS3, PABPC1, MFGE8, RPE, YBX3, PROCR, PPP1R7, PRPF8, UAP1, VASP, TPD52L2, RNPEP, APOH, CCAR2, SEC61B, GBP1, SLC7A5, SUMO2, HYPK, SETD3, NUP50, PACSIN3, UBE2M, POF1B, ALDOC, PSMC5, EPHB3, LGMN, MRTO4, C3, DCUN1D1, CSDE1, SOD3, RANBP1, CDA, PGM3, FTH1, PTGR1, LYZ, SNX2, AACS, PAFAH1B1, PDXK, SND1, GREB1L, GALNT2, CHMP5, UBA2, CAD, IGFBP2, NUDC, SPRR1B, HMGN2, GMPR2, S100A8, SCRN1, ABCB6, ACAT2, NOP56, LAMB3, CARM1, CDK2, ARF5, SOCS3, IL33R, GSTM3, BUB3, LYPD3, USP7, MDH1, FN3KRP, XPO5, LTA4H, PTK7, SERBP1, NUDT5, UBA1, HNRNPA2B1, ERBB4, MGAT5, MYH14, UBE2V2, RTRAF, MESP1, EML2, GUSB, RAB14, CANX, PKP1, PDIA3, SQSTM1, CSTA, SRSF4, ISG15, CP, STUB1, KLK5, JUP, PPP5C, CBX5, GDF15, TRMT112, RPL5, ABCE1, MEMO1, TGM2, DMBT1, HSPE1-MOB4, NTRK3, PCOLCE2, VCL, MAPT, CD9, EPHA4, ANXA7, EFNB2, STXBP2, LUZP2, ULBP2, EIF4H, TNFRSF21, FAM120A, S100A11, CST3, PPP2R1A, DNM2, API5, HMGN1, CHMP4A, ALDOA, SEMA4C, PPP1CA, EIF4A2, UBE4A, TUBB, IL1RAP, LIMA1, COCH, CPPED1, HCFC1, P4HB, RPS5, USP14, TTR, MAP4, ABRAXAS2, CCT7, SEMA3B, B4GALT1, SNRPE, PPA1, DCN, TAGLN2, HEXA, SRSF1, NRBP1, TSPAN4, SF3A2, SLC2A1, APOA1, SRP14, CNPY2, ELOB, TUBA1C, CCN2, VBP1, NHERF2, COPS2, DNAJB1, B3GNT3, NEB, SWAP70, CNN3, SAA1, LAMB1, LMNB1, IARS1, COX6B1, SPOUT1, CUL3, ASAH1, AREG, HIC2, KRT2, VWA5B1, B3GNT2, RARRES1, POFUT1, EHD1, NPC2, TSPAN6, GYG1, TXNDC17, HNRNPD, RAB21, CTSZ, REEP5, ISOC1, PYGB, ITM2B, FKBP5, EXTL3, SFRP1, UGP2, PLTP, EFEMP1, ATP1B3, TRAF2, NMT1, PPME1, CTNNA1, GRPEL1, WNK2, HADH, FLII, BAG2, CTSD, FUS, NME1, NT5C2, G3BP2, ZC3HAV1, ALYREF, DSP, NUDCD1, HSPD1, HNRNPU, COPS5, MAT2B, FASN, PABPN1, SNX6, CYCS, CFH, EIF3J, RPL23A, PPM1J, SSBP1, ENSA, NANS, A2M, PDGFRB, TOP2A, FARSA, PCSK1N, PUS1, ZNF646, UBE2O, FLNB, CAST, PM20D2, CTSH, ILF3, GNS, SRSF7, DGKG, AKAP12, PITHD1, MANF, OXSR1, LAMP1, CKAP2, H1-0, PPT1, KYNU, LMNA, CDH2, ACADVL, AGGF1, CCDC158, NAGK, SNRPD3, NCAM2, GLG1, DDAH2, TIMP3, S100A16, NT5DC1, VPS45, CUL2, CD55, FLNA, HNRNPL, VWA1, ST8SIA4, PSME2, LYPLA1, ZNF486, CMPK1, ATIC, HDDC2, TXNRD1, DKK1, TRIM42, HMGB3, GSTP1, PPIC, COLGALT1, RPS29, PSAT1, KPNA2, PURB, PFN2, AIP, USP10, NBL1, TPI1, PSMD12, GRM7, WFDC2, DBN1, DCD, PFDN4, ACLY, ADAM9, PARK7, BSG, RPL38, DBI, PSMA6, ZNF207, ME1, TFG, GINS4, COL5A2, CTNNA2, GALNT16, IRGQ, SF3B6, DCTPP1, CCT4, TJP1, ERAP2, RARS1, PUDP, RPL8, EPHA2, EIF2A, PDGFC, HTRA1, IQGAP1, CXCL16, PSMA7, RPL35A, SIAE, SEPHS1, YKT6, EWSR1, TMPO, HSPA5, UGDH, BLVRA, CIP2A, KMT2C, KPNA1, ITCH, CDO1, HUWE1, SMAD3, KISS1, AK1, IFNL1, DUSP3, GDF10, MAGEA4, COPG1, DMD, CST6, KPNB1, NEO1, SPESP1, LLGL2, HLA-C, REXO2, SGSM2, TGFA, SUPT5H, COX17, AGR2, AIFM1, LARP1, RNH1, TPP2, PSMB1, BBOF1, PWP1, BANF1, ANP32E, RPL4, DUT, NRP1, UBR4, ATP1B1, TFF1, NAT9, PHB1, ELOC, BTD, OGFR, CHD4, ZNF326, B4GAT1, LGALS7, CHLSN, DST, BCAS2, TUBB3, PLBD2, RNMT, AMIGO2, SAV1, PDIA4, ANXA6, VIM, HSPA6, SERPINE1, ADI1, FTL, TTLL12, GM2A, ATP5F1B, PCBP1, CLU, SERPINA5, EGF, LRRC1, POLR2H, B4GALT4, FHOD1, ATP2A2, NUDT21, AAMP, HNRNPAB, SORL1, LASP1, EIF2B5, SEMA3F, ADSS2, HP, DNAJA2, SERPINB13, SLC3A2, ANXA1, PRDX5, ACTBL2, PSMB4, HBA1, SMS, IGFBP6, PSMC4, ACYP1, EIF3K, SP100, CGN, HDHD2, SRM, DNAJB11, PAPSS1, SEMA4B, GTF2F1, LRATD2, AGR3, TUBB6, ARPC2, VCP, XPO7, IGFBP5, RABIF, AIMP1, ALG1, DDX6, TATDN1, PTRHD1, RPL35, RPS3A, MTHFD1, EPRS1, RBM3, PPIL1, MKI67, EPPK1, PCP4L1, SNRPF, DR1, LDHB, TSR2, CAND1, PLAU, BMP1, WDR12, TINAGL1, SEC23A, APP, YBX1, LRRC47, HADHA, ASS1, RPL18A, EFNA5, TGFB1, DKC1, COA6, RBM25, EIF4G1, FGFBP1, RTCB, TRIM33, ADAM22, FHL1, CD70, FAM3C, STRAP, TALDO1, ADAM19, MFAP2, RPN1, STAT3, DDX1, MDH2, GMDS, NFKB2, TNFAIP6, PLXDC2, MMP13, NIPBL, TMF1, RPL10A, AKT1, MMP2, ADPRS, RAB2A, FH, ENO1, CAT, OAT, SH3KBP1, ROCK1, PYCARD, MMP9, SPARC, RCN1, PPP4C, SEMA3C, IMPA1, GNB2, PRDX6, TSN, COA4, SCG2, THUMPD1, GAPDH, GMFB, LTBP3, CD14, NOTCH2, NAA25, LIPG, PLAA, CLTC, DDX39A, ALCAM, NSUN2, MPI, ANG, HNRNPDL, EFNA1, UBA6, JMJD1C, MMP14, BAX, XPOT, GALNT7, GAL, THBS1, CCDC136, NUDT2, RGL3, ALDH16A1, MRI1, EXOC1, HSBP1, COPS4, BST2, ZNF749, PNP, IGFBP3, TCEA1, KRT18, MCM5, VPS26A, ANXA4, NAGLU, RAB7A, SEC16A, SRI, PCSK5, DARS1, UBE3A, SPTBN5, PDCD6IP, SERPINB6, RPL15, FNTA, SPINK5, EIF3B, CAPZB, COX5A, PGAM1, PPP4R2, NUSAP1, SCRIB, HMGA1, PRKCI, SETD7, TGM1, SERPINB2, RPL19, SYNE2, CD59, TARDBP, GGH, SEC22B, RBKS, ADM, CHMP1A, ICAM1, SLC16A1, SACM1L, PMM2, PITPNA, RABGGTB, METRNL, C1RL, BTF3, ASNS, SSH3, PUF60, HPSE, COL4A5, LCP1, STIP1, ESD, OFD1, ACTL6A, PPIB, C1QB, LSM3, NUDT1, MACROH2A1, COL12A1, BPNT2, CCDC12, S100A9, TFPI2, VPS29, DSG1, RASGRF1, CTSS, ASL, SRPX2, G3BP1, PFAS, COPS3, MYO7A, AP1S1, TLN1, LFNG, NOLC1, SMARCC2, RACGAP1, CIROZ, CDSN, MED13, MCM4, VARS1, DYNLL2, GORASP2, ARPC3, IGF2, MYOF, AP2A2, GALNT6, PIN4, SDC1, DDR1, RANGAP1, PTMA, AKR1B1, DNPH1, BCAR1, ARG1, HPRT1, PSMD6, ZNF529, RCOR3, ATP5F1A, IL18, SRSF2, OTUB1, CD276, DNAH7, ANGPTL4, SAAL1, VNN1, NRDC, NECTIN1, XRCC5, CNBP, HEATR6, TAF15, AP1M1, TRIM28, SUMF2, B3GAT3, PLP2, EPB41L1, CSTF1, MTAP, EIF4EBP2, RGS10, DLG1, GOT1, HDAC1, RPL11, MYH9, TSNAX, CCDC142, NPM3, MAP7D1, TMOD3, CMBL, HDGF, ACO1, XRCC6, TJP2, RABGGTA, MARCKSL1, DDAH1, EFNB1, ERBB3, GOLGA6L10, ANXA11, MARCKS, TAGLN, NAA15, SEMA3A, CD46, MUC19, EDIL3, RCC1, DCTD, TUBB4A, GNAI2, BCAT1, ARPC1A, UBXN1, SERPINA3, PHF6, TPR, HNRNPA0, SERPINB1, CDH3, STON2, PLEC, IFNAR2, JPT1, PRSS8, ACOT7, INCENP, USP8, ERP44, CALML5, HEXB, ADISSP, RECQL, CAPN1, PAIP1, METTL8, GTF2I, MAPK3, BIN1, CADM1, PLIN3, IDE, PRCP, POLR1G, ARRDC1, HAGH, SCUBE2, GEMIN5, RUVBL1, SYAP1, H1-5, HDGFL2, FAS, CHD7, NHLRC2, EIF3H, WASF2, ANK3, ZPR1, SNRPD1, GBE1, ZYX, DIAPH1, PRPF40A, PCMT1, SNRNP200, NPM1, SEZ6L2, RPS19, PSMD1, PSMG1, COL5A1, GAR1, SAPCD2, PRP4K, GCNT1, NID1, PPID, PFDN5, NR2C2AP, DNAJA1, CD63, GNB1, LSM1, LIPA, ATP6V1C1, PLAUR, CAPRIN1, AASDHPPT, GLUL, EEA1, KLC1, LAMC1, TUBA4A, IRF3, USP5, GSN, EIF4A1, RABEP1, PSME3, PRNP, AZGP1, IGFBP4, ICOSLG, EZR, TIMM13, C1QBP, NUDCD2, CUTA, MIX23, EIF3M, SELENBP1, CRIP2, S100A13, BZW2, PFKP, GSTO1, TSKS, HSPG2, RALY, F11R, COPB1, CZIB, DLK2, RPS25, BRK1, STX7, COPB2, PLCG1, CTSV, NOL3, LAD1, EIF2S1, ZNRD2, DYNLL1, EIF4A3, TMSB4X, IPO4, ITGB6, MDK, MICB, HSPB1, RUFY1, MMP1, CTNNBL1, PZP, RPS7, PAPSS2, DNA2, EPHB2, PBDC1, SLC25A6, MYLK, CTSA, MBTPS1, TSLIG3A, SKIC8, NCCRP1, FEN1, TNPO2, PHPT1, FSCN1, ADAM17, GOT2, ABI1, SPOCK1, RIDA, TMEM132A, PRKAR2A, FUCA1, EIF4B, MAOA, ACIN1, LSM4, PSPC1, WDR5, SRRM1, MSN, SNCG, CCBE1, LACRT, CKS1B, ARCN1, SRSF3, CLNS1A, THSD4, NAP1L4, DNPEP, CSRP1, RPL13, EDC4, DCPS, GABARAP, ACBD3, HLA-A, PLRG1, CUL1, RPS18, PCNA, YARS1, SNX27, LAMB2, PSME1, SLC29A1, TPT1, ARHGAP1, ARRB1, CD44, EEF1D, DDX42, PAFAH1B3, KMT5C, EFTUD2, C5orf22, HYOU1, PTPRK, APEH, SLC25A3, KYAT3, EIF2B2, NOTCH3, CALD1, PSMD9, PPP3CA, MTRF1, METTL1, ETFB, DYNC1I2, EHD4, SBSN, DPY30, HMGA2, RPLP2, HIBCH, FKBP10, MCM2, IQGAP2, AK2, RPL7A, NTN4, CAPNS1, CLTA, PRMT1, SAE1, LACTB2, RPL31, MAPKAPK5, MTDH, WDR77, WARS1, PSMD13, OTUD6B, CSTF2, MVD, DCPH1, APOC3, HDAC9, CORO2B, YWHAH, FAT2, H1-2, CGREF1, ARPC5, HNRNPH2, LGALS1, ITGA2, IAH1, PREX1, PRDX2, PPIF, ARHGAP5, AP3D1, C1GALT1C1, SF3B4, DSC1, PREP, PSMA2, HP1BP3, PSMD4, KARS1, HK1, USP15, APMAP, HSD17B4, COL7A1, FAM184A, DHX9, TSKU, CSRP2, AHNAK, PEBP1, HSPA4, SF3B1, PSMB5, CLIC4, EPHA7, ABCF1, NAA50, MATN3, SRPX, EPS15L1, JAG1, STARD10, ATRN, NAMPT, CYRIB, QSOX1, TMA7, PAK2, NRCAM, TRMT6, ITIH4, DDX21, TKT, CLINT1, TRAPPC3, COMT, GIPC1, TRA2A, GSTZ1, MGP, SLC25A10, KANK1, DIP2B, CKAP4, GLB1, PTGES3, PURA, PSMB6, BCCIP, XPNPEP1, CCDC160, SH3GL1, SNRNP70, RPS3, FSTL1, SSU72, ARPC5L, PCDH1, MCM3, ANP32A, SF3B3, DDX39B, RBM8A, CARD11, APIP, IPO7, NAXE, SET, AIF1L, SPR, C19orf33, CIRBP, COPS7A, CBS, RPL27, SLC1A5, CHST11, LSM8, EIF4E, PGD, MTPN, CRABP2, PIN1, NCBP1, PLPBP, INTS3, DSC2, RPLP1, RB1CC1, CCT2, CLSTN2, QDPR, NPLOC4, PDCD10, ZC3HC1, CALR, TUFM, UBE2I, PPM1A, NIBAN1, OSTF1, SLC44A2, GINS1, GPC1, L1CAM, KIF5B, PDGFA, PYM1, U2AF1, KPNA3, PDAP1, TAX1BP3, CPNE3, RPL9, NAA10, GFRA1, PSMC6, HSPA13, CBX3, IGSF8, HAPLN3, PSMA1, TP53I3, COPZ1, CCDC170, RAB1A, GRN, MRPL12, CCN1, VTA1, PRKDC, EIF3G, CHMP4B, FST, TNFRSF1A, EGFR, PGM1, EPS15, FUCA2, PCSK9, S100A6, SORD, CCT6A, BROX, PTPN1, OSBP, PRDX1, PAWR, HAT1, CLIC1, MYL6, TSG101, PRCC, CPNE1, PLA2G15, B4GALT5, LOX, PRDX4, KLK7, SGSH, PPP1R21, EEF1G, LGALS3BP, RBM39, PPM1B, SLC12A2, NQO1, SNU13, FBN1, CHORDC1, DTD1, SGTA, PSMA4, TIMM8B, NHERF1, ST14, LRRFIP1, RTN3, EIF5, PPP1R14B, LMNB2, NAGA, PITPNB, PHGDH, ZNF248, TRIM16, ARL3, EEF1B2, HSPH1, YWHAZ, CDC37, TK1, AGRN, XPO1, RPRD1B, GPD1L, GDA, FKBP4, PRDX3, MYO1B, HDAC2, BID, ABCA12, SOD1, HOOK1, DCAF7, GC, CFL1, SEC31A, SERPINB5, NPNT, ACP1, CA12, ITGA3, EPHB4, RANBP3, SRP9, ADK, FZD6, PDLIM1, CDH13, RPS15A, PLCB3, SPTBN1, CAB39, SF3B5, GDI2, TGFB2, TPM1, RNASE4, MYDGF, GON7, TRIM29, LARS1, GANAB, ACAT1, JAKMIP2, TPD52, MESD, TOLLIP, SMARCC1, CASP3, TUBB8, RSU1, COL6A2, METAP1, RPS20, POP1, VPS35, ECM1, VAPB, DBNL, ILF2, HPR, SSNA1, PSMA3, RNF114, OLFML2A, NLN, SEC14L2, NMD3, MRPL44, SERPINC1, RPS8, PSMB3, RBBP4, A4GALT, GTPBP1, USP34, RNPS1, RNF146, UNC45A, CNN2, LDHA, COPE, CSF3, TACSTD2, TRA2B, CBR1, CASP14, ALDH7A1, HMGCS1, PSMD2, SRSF6, POLE3, RDX, SERPINA6, LSR, XTBD1, PGK1, PSAP, SAMD9L, HSPA8, SEMA7A, HSPA9, SARNP, AHSA1, SSRP1, HID1, GALK1, HIP1R, SUMO1, PSMD10, PLIN2, SIKE1, NARS1, NOSIP, TXN, RBP4, PLOD2, FAHD1, YWHAE, PRMT6, SGCE, IDH1, EXT2, ITIH1, EIF2S2, ISYNA1, PSMD5, MAPK1, CORO1B, ACTN4, AP3B1, DYNC1H1, RPL28, VEGFA, RPL36, LUM, SPTAN1, CTNND1, EEF2, HARS1, NUCKS1, EIF3D, SUB1, TENM3, TWF2, NASP, TSPAN14, S100P, GMPPB, MCTS1, CXCL5, MTBP, PSPH, MGAT1, TXLNG, GALNTL5, COL17A1, GNAS, EIF3A, GSDMA, GBA1, SNRPB2, COTL1, TF, EIF2B1, FARSB, SNRPA1, ECHS1, RAN, SRSF9, RPS21, TBCB, SH3BGRL3, PDLIM5, DNAJC2, SMARCE1, RRBP1, ADGB, PPIL3, EPCAM, ATF6B, CLIC3, CFAP53, TP53BP1, COPS8, CRK, CCT5, TCOF1, PYGL, OLFML3, DAZAP1, RPA1, STX4, UCHL5, TPM3, DDB1, LTBP1, YWHAG, CLTB, PPP1CB, SHTN1, HMBS, PHF5A, MYCBP, TGM3, ZNF234, LAMA5, DTYMK, OCLN, NSFL1C, PRSS23, RPS6, SCFD1, LOXL2, CROCC, ADSL, SOD2, TARS1, LAMC2, DPP7, PFDN2, PVR, DNAJC9, ACAA2, SF3B2, WDR26, SFN, ELAVL1, SNX1, RAD50, PTPRS, GTF2A1, SEC24C, HEBP2, ERAP1, SH3BGRL, TRAP1, YTHDF2, GCN1, RPS9, PKP3, EDF1, HECTD1, SNRPD2, AP1M2, ERH, HPX, ANXA3, PPT2, BAG6, BCLAF1, TIMM9, AGL, MAN2B1, GNPNAT1, NIBAN2, KPLCE, PRKAR1A, DPYSL2, DGKD, USO1, PABPC4, PDCD6, AKR7A2, VEGFC, CBX1, SLC25A5, NECTIN4, APLP2, SBDS, RAE1, EXOSC9, EREG, RPL14, UBE2Z, STOM, VNN2, ENOPH1, NUBP1, SLC38A10, COL4A1, COX7A2, RPL29, SHISA5, DCTN2, PRPF19, H4C1, PLOD1, PSMC3, PPP6R3, ATOX1, CLN5, ITGB1, PSMD14, TRRAP, U2SURP, FKBP3, NUFIP2, CARS1, CDC42, PCBD1, RPL6, THOP1, HDLBP, NT5E, MPP2, DDX5, GRHPR, HNRNPK, SDCBP, KPRP, FREM2, LYPD6B, MCF2, DYNC1LI1, RAB8A, BLMH, BABAM1, SDF2L1, PFKL, GSPT1, LLGL1, PNPO, HNRNPH3, EEF1A2, AP2B1, PACSIN2, ERVMER34-1, DCXR, PPL, COPG2, SCNN1D, B2M, EXOSC7, TRAFD1, CLMN, VPS26B, GCLM, PSMA5, VAT1, CHID1, UFC1, GPX4, H3C15, NUCLEOLIN, GSS, SLC39A10, RPL34, KHSRP, DHX36, MET, DNMT1, CC2D1A, VDAC2, APEX1, ADAM10, CTSB, TBCA, SPINT2, PPP2R5D, RHOC, ZNF428, PXDN, PIP, MAP2K1, TTN, B3GNT5, GATD3, EIF4EBP1, CD58, TXNDC12, NOP58, NUTF2, NSF, OSMR, SEC13, STAT1, SMU1, CD151, PICALM, GRB2, PCNP, COL4A2, NONO, STXBP3, CCDC124, GGCT, SERPINA1, PAICS, BAG5, ECH1, NCKAP1, DNAH2, SF3A1, DHX15, GPS1, CLSTN3, CXCL2, OLA1, PI3, ENAH, DAP, RUVBL2, NAP1L2, TFRC, ERP29, GAS6, PCDH10, RPS4X, RPS14, DNASE2, FRAS1, CCDC102A, FSTL3, SNX3, BAG3, FABP5, MCM6, RPL23, LTF, TWF1, CACYBP, PSMB2, SFPQ, PTPRJ, RPS28, C1S, ARHGDIB, BOLA2, ZC3H4, AP2A1, SMC1A, VAPA, FUBP1, CTBS, RAB35, LAMA3, OLR1, SNX5, HSP90B1, ALDH1A3, CADM4, DENR, IFT25, RPL3, PCNT, PSMB9, YWHAB, CSF1, KLK10, TGOLN2, HNRNPM, UBAP2L, TEKT4, TCEAL4, ACTR2, CLSTN1, SDSL, PLAT, AP1G1, MGAT2, S100A2, THOC5, PSMD7, SORT1, DYNC2H1, CCDC80, COPS6, PPP6C, CTNNB1, MCMBP, CA2, NIT2, PLS1, RPL12, PRSS22, BCAM, CLEC3A, PCYT1A, CPA4, RBBP7, RTN4, HSP90AB1, CARHSP1, CNOT12, KRT6B, LANCL1, HSPA4L, ARHGDIA, SMC3, UCHL1, DSTN, TNFRSF12A, ANP32B, MSLN, RPIA, NAPA, KPNA4, G6PD, CRYZ, PSMC1, RPS23, IFI30, GFPT1, DSC3, RPS13, ABRACL, MAN2A1, CA9, P3H1, GRWD1, ADRM1, TGFBI, ACTN1, EFCAB12, H3C1, CLUH, KTN1, ITGA6, APOB, RPL18, PODXL, SHMT2, TIMP1, GCSH, RAB5C, UBFD1, PDIA6, MAPK1IP1L, ABHD14B, TRIP6, GLOD4, COL6A1, CHPF2, UPP1, HNRNPUL1, CPE, USP9X, RAB1B, APRT, APOE, DERA, NUMA1, PLS3, LUC7L3, CAP1, ATP6V1A, COPA, CD82, SMC4, HLA-B, LTBP2, HMGB2, EXTL2, PPM1G, GFUS, CTPS1, XRN2, TNPO1, QPRT, MMP12, CD99, RPL27A, CANT1, USP39, GNA13, U2AF2, BCAP31, TRIM25, SLC44A1, TMC3, SKP1, FBLN1, CTTN, LRG1, SRP19, SUPT16H, SEC23B, FKBP1A, LPP, TOP2B, LDLR, CCDC6, NUCB1, FBP1, RABEP2, SERPINB8, SLK, DNM1L, AKR1C2, STAU1, TWSG1, BLVRB, CXCL8, DDOST, PDCD5, SF3A3, SSB, IPO5, TRAPPC12, GLO1, SPTBN2, ATG7, CCN5, CLCC1, SNRPA, VPS4A, KIF23, RTF2, RPA2, EHBP1L1, WDR82, CD109, STC1, FBXO2, HNRNPH1, NLE1, RNASET2, UBE2N, EIF3I, PTGFRN, AP1B1, KHDRBS1, INPP4B, QPCT, EXOSC5, CORO1A, LAMA4, RFC4, APOD, VASN, TNPO3, CAPG, CDV3, LRRC59, HNRNPR, FAT1, ATP6AP1, DRG1, THOC3, UFM1, SULF2, RCC2, BAIAP2L1, MAPRE1, DAG1, HINT1, RPL32, GMPS, PBK, C1R, AKR1A1, PGM2, RPL21, ACTB, SART3, CBR3, RPS12, SF1, GNAI3, CHST14, FIS1, RPS10, ETF1, CORO1C, SLPI, YWHAQ, BAZ1A, GNPTG, GOLGB1, MAT2A, SEC24B, EFHD1, PPIA, FKBP15, MYT1L, PKM, RAD23B, GLA, RPL7, NECTIN2, DNAJC16, GNPDA1, CREG1, CXCL3, GOLM1, RBX1, SERPINB12, BUD31, SDF4, MINPP1, PIP4K2C, ROBO1, PACSIN1, CCT3, HNRNPA3, KATNAL2, ACTG1, CS, H3-7, ACO2, SDC4, DNAH3, RELT, FAU, ADH5, UCHL3, PSMB8, TOP1, RALA, TRPS1, GART, CIAPIN1, IGF2R, GPI, LXN, ERO1A, GDI1, RAD21, SAMD9, PTPN11, ADIRF, EXT1, PHB2, PSMC2, SH3BGRL2, CXCL12, PLBD1, IMPDH2, MISP, LCN2, PTBP1, GAN, RCN2, SRRT, SYNE1, TCP1, DEK, PEA15, EIF3F, ASMTL, RO60, VPS28, NACA, TIMP2, GFPT2, AGA, H1-3, CAPZA1, SIL1, PRKCSH, CCL20, CFB, DPP3, GLRX3, VTN, H1-4, NENF, EMD, BASP1, F3, IDI1, NPEPL1, PFDN6, BTF3L4, MUC16, AP2M1, PDCD4, RRM2, NIF3L1, PDLIM7, NAP1L1, ARSB, DNAJC7, ALAD, CAPN2, UBA5, PGLS, AARS1, BAMBI, NOP2, S100A14, PFDN1, RPS6KB1, SERPINE2, IPO9, NBPF3, TXNL1, DPP9, EIF3L, DDX17, RPS11, DFFA, ATP6AP2, MMP10, NUP37, KLK6, TPP1, SCPEP1, MATN2, CLIC6, CSE1L, AIMP2, RACK1, MAN1A1, NPEPPS, CD47, STC2, ADGRG6, CPSF6, SRSF11, CSNK1A1, PFN1, CELSR2, EXOSC4, CRKL, GPRC5A, ITGB4, ACTR3, FAH, CSTB, PLOD3, SLC4A1AP, EIF3E, COX5B, TES, KCTD12, GALC, EIF5B, HADHB

Column: 12920_2019_530_MOESM11_ESM.xlsx-Additional_Table_3_-_Luminal-Sp-Gene_names
Caption: changes in one or both of the luminal cell lines (Fig. 2b; Additional file **11**)  Table S3. Luminal-Specific Secreted ProteinsR2. (XLSX 94 kb)
Genes (257): RPS8, PSAT1, MYL6, JPT1, SDC4, COTL1, COPA, DCPH1, NQO1, SPINK5, EIF4B, UGDH, F11R, ACLY, AGR2, CTSB, ALDOA, LDHB, CORO1B, ME1, CYRIB, AHNAK, PPP1R7, EIF4A1, HSPB1, LDHA, RDX, SRSF4, SND1, GYG1, NUTF2, COL12A1, MYH9, ANP32B, NRCAM, APLP2, GFRA1, GLRX3, EEF1A2, FN1, NHERF1, AP3D1, HSPH1, PCBP1, IPO4, H4C1, CNDP2, QPRT, CDH13, FKBP1A, LAMA5, PFN1, STC2, FSTL1, FREM2, HINT1, COL4A1, EIF6, DDR1, HSP90B1, NAPA, PKM, SCUBE2, EPRS1, HSPG2, H1-2, ARHGDIB, PSMB3, UCHL3, CDH1, GM2A, KYNU, YWHAE, PEBP1, EEF1B2, RPL10A, EEF1D, SERPINA6, EPPK1, YWHAB, PCYT1A, GART, SSB, HDGF, ST14, PSMB2, AHCY, MSN, PTPRF, BLVRB, RPL12, MVD, GSTO1, PDLIM1, CLSTN3, BAG3, GLUL, ENO1, UNC45A, XRCC6, IGFBP5, FH, GOT2, TARS1, EPHA4, MGP, CBX1, PSMC5, TKT, LGALS3BP, RACK1, C3, TPM4, APRT, L1CAM, APEH, EIF3E, DNPEP, RNASET2, CCN5, COMT, NUDT5, ISOC1, CRIP2, MCM3, SRPX2, CORO1C, PDIA6, RPS12, PCNA, B2M, PIP, DYNC1H1, HMGCS1, RBBP4, NUCLEOLIN, LXN, TXNDC5, UBA1, CTSL, NAMPT, GNAS, CALR, CAPZA1, COPB1, AGRN, RPS21, PSMD11, CARM1, IDH1, IGFBP6, TFF1, KPNA2, PLOD1, SNCG, SSRP1, FABP5, KRT18, MTAP, NACA, BLVRA, HSPE1, INHBA, SOD3, LAMC1, GNB2, FBP1, TWSG1, RPL35A, AZGP1, HSPA5, APP, CAPZA2, GTF2I, CDV3, PTPRK, AKAP12, CLEC3A, CLTC, KARS1, RECQL, RHOC, IGFBP4, MAPRE1, GFPT1, PLAT, PRMT1, CRIM1, YWHAZ, MESP1, ABHD14B, ADSS2, GSN, TIMP2, PTMA, CD44, FLNB, CTSZ, DHX9, IGFBP2, FLNA, NPEPL1, NUCKS1, PSMC2, EIF3D, FAM3C, RNPEP, DAG1, ALYREF, EEA1, OLA1, LASP1, PPIB, SOD1, TXNDC17, SNRPD1, SFN, DPP3, CLSTN2, GOLM1, NPC2, GMPS, CTTN, CHORDC1, SERPINB6, CBR1, NUCB1, DSTN, FKBP4, G6PD, FASN, REEP5, SORD, SCRN1, THBS1, EPHB2, RPLP2, CD59, SERPINH1, FN3KRP, NAP1L1, PRKCSH, PPA1, MARCKSL1, APOE, PDIA3, PLOD3, OLFML3, RAB1B, VAPA, SLC3A2, ADAM9, MIF, SDCBP, EFEMP1, RPL5, YWHAQ
